Paper: PMC7331262
Gene lists read by software from the paper's tables and supplementary files (Rummagene). Names were converted to human gene symbols, whatever the organism studied; row order is not kept.

Column: 12864_2020_6819_MOESM2_ESM.xlsx-RO15_condition-Sample_ID
Caption: and heat shock genes were upregulated after high pressure treatment in strain ScottA (Table S**2**)  Additional File 2 : Table S2. Gene count data and differentially expressed gene list for both strains RO15 and ScottA based on RNA-Seq
Genes (19): RPS27, PSMD1, FAU, RPS15, RPS17, RPS18, RPS5, RPS19, RPS28, RPS20, RPS21, RPS24, RPS13, RPS16, RPS29, RPS23, RPS25, HTR1E, RPS26
